Paper: PMC7594597
Gene lists read by software from the paper's tables and supplementary files (Rummagene). Names were converted to human gene symbols, whatever the organism studied; row order is not kept.

Column: iovs-61-12-27.nxml--Gene_Name
Caption: stained with ethidium bromide. The primer sequences and estimated product sizes are listed in **Table**  FGFR, Fibroblast Growth Factor ReceptorMUC5ACCytokeratin 7FGFR1FGFR2FGFR3FGFR4
Genes (5): FGFR1, FGFR2, FGFR3, FGFR4, MUC5AC
